Source: Rummagene, which extracts columns of genes from supplementary tables. Genes are given as human symbols even where the study used another organism, and not in the table's order.

Genes (13): ACTB, CAT, CCL2, CLEC7A, GPX1, IL17A, IL22, IL6, SOD1, TGFB1, TLR2, TLR4, TNF
Column: ijms-26-06458.nxml-Table_2-Gene_Name

Paper: PMC12250429
